Paper: PMC9646549
Source: Rummagene, which extracts columns of genes from supplementary tables. Genes are given as human symbols even where the study used another organism, and not in the table's order.

Column: Table_1.xlsx-Supplementary_Table_2-Unnamed_1
Caption: “sva” package using “Combat” function. General characteristics of the two cohorts are outlined in **Supplementary Table 1**  Click here for additional data file
Genes (49): ADAR, AURKA, AXL, BCL2, BECN1, BIRC3, CASP8, CFLAR, CHUK, CXCL1, CXCL8, CYLD, DIABLO, EIF2AK2, EZH2, FADD, FAS, GSK3B, HSP90AA1, HSPA1A, IFNGR1, IKBKB, IKBKE, IPMK, IPPK, ITPK1, MERTK, MIB2, MLKL, NDRG2, NR2C2, OGT, PELI1, PPM1B, PRKN, RIPK1, RIPK3, STUB1, TBK1, TLR3, TLR4, TNFAIP3, TRADD, TRAF2, TYRO3, USP22, XIAP, ZBP1, ZFP91

Column: Table_1.xlsx-Supplementary_Table_5-Supplementary_Table_5_Differentially_expressed_genes_DEGs_between_clusters
Caption: “sva” package using “Combat” function. General characteristics of the two cohorts are outlined in **Supplementary Table 1**  Click here for additional data file
Genes (984): A2M, ABCA8, ABCC2, ABCC9, ABI3BP, ACKR1, ACTA1, ACTA2, ACTC1, ACTG2, ACTL8, ACTN1, ADAM33, ADAMTS1, ADAMTS10, ADAMTS8, ADAMTSL1, ADAMTSL3, ADAMTSL4, ADCY5, ADGRA2, ADGRD1, ADH1A, ADH1B, AEBP1, AFF3, AGTR1, AHNAK2, AKAP12, AKAP6, AKT3, ALDH1A3, ALDH1B1, ALOX12B, ALPI, AMBP, AMH, AMIGO2, AMOTL1, ANGPTL1, ANGPTL2, ANK2, ANTXR1, ANTXR2, ANXA6, ANXA8, AOC3, AOX1, APBB1, APOD, ARHGAP31, ARHGEF17, ARHGEF25, ARHGEF26, ARHGEF39, ARL4D, ARMCX1, ARRDC5, ASB2, ASB5, ASCL2, ASPN, ATOH8, ATP1A2, ATP1B2, ATP2B4, ATP8B2, AURKA, AURKB, AXL, AZU1, BAG2, BAMBI, BARX1, BCHE, BEND5, BEX4, BGN, BHLHE22, BHMT2, BICC1, BIRC5, BMERB1, BMP3, BNC2, BOC, BRME1, BUB1B, C11orf96, C14orf132, C16orf89, C1QL1, C1QTNF2, C1QTNF7, C1R, C1S, C3orf18, C3orf70, C4A, C4B, C7, C8orf88, CACNA1C, CACNA1H, CACNA2D1, CACNB2, CADM3, CALB2, CALD1, CALHM5, CAND2, CAP2, CARTPT, CASP5, CASQ2, CAV1, CAV2, CAVIN1, CAVIN2, CBX2, CBX6, CBX7, CC2D2A, CCDC136, CCDC69, CCDC80, CCDC9B, CCKAR, CCL11, CCL19, CCL20, CCL21, CCN1, CCN2, CCN4, CCNA2, CCNE1, CD109, CD1C, CD207, CD36, CDC25A, CDC42EP3, CDC6, CDCA2, CDCA8, CDH11, CDH17, CDO1, CDON, CELF2, CENPA, CENPE, CENPF, CES3, CFD, CFL2, CGB5, CH25H, CHL1, CHRDL1, CHRDL2, CHRM2, CHRNA3, CHST3, CILP, CILP2, CLDN5, CLEC10A, CLEC11A, CLEC3B, CLIC4, CLIP3, CLIP4, CLMP, CMTM3, CNFN, CNN1, CNR1, CNRIP1, CNTN1, CNTN4, CNTNAP1, COL10A1, COL12A1, COL14A1, COL15A1, COL16A1, COL1A1, COL1A2, COL3A1, COL4A2, COL4A4, COL4A5, COL4A6, COL5A1, COL6A2, COL6A3, COL8A1, COL8A2, COL9A2, COLEC12, COPZ2, COX7A1, CPA3, CPE, CPED1, CPNE7, CPXM1, CPXM2, CRISPLD1, CRISPLD2, CRLF1, CRYAB, CSDC2, CSPG4, CSRP1, CST2, CST6, CTF1, CTSG, CTSK, CX3CR1, CXCL12, CXCL3, CYBRD1, CYP1B1, CYP7B1, CYRIA, CYS1, CYSLTR1, CYTL1, DAAM2, DACT1, DACT3, DCHS1, DCLK1, DCLK2, DCN, DDR2, DENND5A, DES, DHRS2, DIO2, DIPK2B, DIXDC1, DKK2, DKK3, DLC1, DLX4, DMBT1, DMBX1, DMD, DMPK, DNAAF9, DNAJB5, DOK5, DPT, DPYSL3, DSEL, DSG1, DTNA, DUSP9, DYNC1I1, DZIP1, E2F2, EBF3, ECM2, ECRG4, EDNRA, EFEMP1, EFEMP2, EFNA3, EFS, EHD2, ELANE, ELN, EME1, EMILIN1, EML1, EMX1, ENOX1, ENTPD8, EPHA3, EPHA7, EPM2A, ERBB2, ERG, ESCO2, ESPL1, EVC, F12, F13A1, F2RL3, F8, FABP4, FAM107A, FAM110B, FAM110D, FAM124A, FAM124B, FAM13C, FAM180A, FAM229B, FAP, FAT4, FAXDC2, FBLN1, FBLN2, FBLN5, FBN1, FBXL22, FBXL7, FBXO32, FCER1A, FCN1, FERMT2, FEZ1, FGF10, FGF2, FGF7, FGFR1, FGL2, FHL1, FHL5, FHOD3, FIBIN, FILIP1, FILIP1L, FLNA, FLNC, FLRT2, FMO1, FMO2, FN1, FNBP1, FNDC1, FNDC5, FOLR2, FOXC2, FOXF1, FOXF2, FOXP2, FOXS1, FRMD6, FRZB, FSTL1, FXYD6, FYCO1, GAD1, GALNT15, GALNT17, GAP43, GAPT, GAS1, GAS7, GASK1A, GEM, GFOD1, GFPT2, GFRA1, GGH, GGT5, GGTA1, GHR, GHRL, GINS1, GINS2, GJC1, GLDC, GLI1, GLI2, GLI3, GLIPR1, GLIS2, GLRB, GLT8D2, GNAL, GNAO1, GNB4, GOLT1A, GPBAR1, GPC6, GPER1, GPM6B, GPR15, GPR68, GPR87, GPRASP1, GPX3, GRB7, GREM1, GREM2, GRIK5, GRP, GSDMB, GSN, GSTM5, GUCY1A1, GUCY1B1, GXYLT2, GYPC, HACD1, HACD4, HAND2, HAS1, HEG1, HES6, HEYL, HGF, HIC1, HLF, HMCN1, HMCN2, HMMR, HOPX, HOXA4, HOXA9, HOXB13, HOXC13, HSD11B1, HSD17B6, HSPA2, HSPB6, HSPB7, HSPB8, HSPG2, HTR2B, HTRA3, IGF1, IGFBP4, IGFBP5, IGFBP6, IGFBP7, IL17C, IL1R1, IL24, IL6, ILK, INAFM2, INHBA, INMT, IRAG1, ISL1, ISLR, ISLR2, ISM1, ITGA1, ITGA11, ITGA5, ITGA7, ITGA8, ITGA9, ITGB1BP2, ITGB3, ITGBL1, ITIH5, ITPKB, ITPR1, JAM2, JAM3, JPH2, JUP, KANK2, KATNAL1, KCNA5, KCND1, KCNE4, KCNH2, KCNJ8, KCNK3, KCNMA1, KCNMB1, KIAA1755, KIF18A, KIRREL1, KLF9, KLHL5, LAMA2, LAMA4, LAMP5, LAYN, LCN12, LDB3, LDLRAD4, LEPR, LGALS1, LGI2, LGI4, LHFPL6, LIMS2, LINGO3, LIX1L, LMO3, LMOD1, LONRF2, LOXL4, LPAR1, LPP, LRCH2, LRRC10B, LRRC17, LRRC32, LRRK2, LRRN2, LRRN4CL, LSAMP, LTBP1, LTBP2, LTBP3, LUM, LYVE1, LZTS1, MAD2L1, MAGEE1, MAMDC2, MAN1C1, MAP1A, MAP1B, MAP3K20, MAP6, MAPK10, MARVELD1, MCAM, MCC, MCM10, MEDAG, MEF2C, MEIS1, MEOX1, MEOX2, METTL24, MFAP4, MFAP5, MGP, MICU3, MID2, MIEN1, MKX, MLXIPL, MMP11, MMP19, MMP2, MMP7, MMRN1, MMRN2, MN1, MORN5, MOXD1, MPDZ, MPO, MRAS, MRC2, MRGPRF, MS4A2, MSC, MSRB3, MTFR2, MXRA7, MXRA8, MYB, MYH11, MYL9, MYLK, MYOC, MYOCD, MYOM1, NACAD, NACC2, NAP1L3, NBEA, NCAM1, NCAPG, NCS1, NDN, NEGR1, NEK2, NEXN, NFASC, NFATC4, NGFR, NHSL2, NIBAN1, NIBAN3, NIPAL4, NIPSNAP3B, NKX3-2, NLGN2, NLGN3, NLGN4Y, NLRP2, NMUR1, NNAT, NNMT, NOX1, NOX4, NPIPB15, NPR1, NPR3, NPTX1, NPTX2, NPTXR, NPY, NR2F1, NR4A3, NRP2, NRXN2, NRXN3, NTM, NTN1, NUF2, NXN, NXPH3, NXPH4, OGN, OLFML1, OLFML2B, OLFML3, OMD, ORC1, ORC6, ORM2, P2RY14, P4HA3, PAGE2B, PALLD, PALM, PALMD, PAMR1, PAPLN, PAPPA, PARVA, PBK, PBX3, PCBP3, PCDH7, PCDHB4, PCDHB7, PCDHGA12, PCDHGB7, PCDHGC3, PCOLCE, PCP4L1, PCSK1, PCSK9, PDE1A, PDE1B, PDE2A, PDE3A, PDE5A, PDE7B, PDGFRA, PDGFRB, PDGFRL, PDK4, PDLIM3, PDLIM4, PDLIM7, PDPN, PDZD4, PDZRN3, PDZRN4, PENK, PER1, PGAP3, PGM5, PHLDA3, PHLDB1, PHLDB2, PHYHD1, PHYHIP, PI15, PI16, PIP4P2, PKD2, PKIA, PKIG, PLA2G4C, PLA2G5, PLAAT5, PLAC9, PLCL1, PLEKHO1, PLIN1, PLIN4, PLN, PLPP4, PLPP7, PLPPR4, PLSCR4, PLXDC2, PLXNA4, PMP22, PNCK, PODN, PODNL1, POLQ, POPDC1, POPDC2, POU6F1, PPP1R12B, PPP1R14A, PPP1R1A, PPP1R1B, PPP1R3C, PRDM8, PRELP, PREX2, PRG4, PRICKLE1, PRICKLE2, PRIMA1, PRKAA2, PRKAR2B, PRKCB, PRKD1, PRKG1, PRKN, PROX1, PRRG3, PRRX1, PRSS23, PRTN3, PRUNE2, PSAT1, PSD, PTCH2, PTGDS, PTGER1, PTGER3, PTGFR, PTGIR, PTGIS, PTHLH, PTN, PTX3, PYGM, PYGO1, QRSL1, RAB23, RAB31, RAB9B, RAD54L, RAI2, RARRES2, RASD2, RASGRP2, RASL12, RASSF8, RBBP8NL, RBM24, RBMS3, RBPMS, RBPMS2, RCAN2, RDM1, RECK, RECQL4, REEP1, REEP2, REM1, RERG, RETN, RGMA, RGMB, RGS4, RGS5, RGS7BP, RGS9, RHOB, RHOJ, RNF150, RNF180, RNF217, RNLS, ROR2, RRAD, RSPO3, RTL5, RTL8B, RUMY4, RUNX1T1, S100A7, S1PR1, S1PR3, SALL2, SAMD11, SAMD4A, SAPCD2, SBSPON, SCARA3, SCARA5, SCARF2, SCN1B, SCN4B, SCN7A, SCRG1, SCTR, SCUBE1, SCUBE2, SELENOM, SELP, SEMA3G, SERPINE1, SERPINF1, SERPING1, SETBP1, SFRP1, SFRP2, SFRP4, SFTPD, SGCA, SGCD, SGIP1, SH3BGR, SH3BP5, SH3PXD2B, SH3RF3, SHE, SHISA3, SHISAL1, SHISAL2A, SIGLEC6, SIX2, SIX3, SLC22A17, SLC24A3, SLC2A4, SLC45A1, SLC8A1, SLC8A2, SLC9A9, SLIT2, SLIT3, SLITRK6, SMAD9, SMIM10, SMOC2, SMPX, SMTN, SMYD1, SNAI2, SNCG, SNED1, SNORC, SOBP, SOD3, SORBS1, SORBS2, SORCS2, SOX14, SOX17, SPAG5, SPARC, SPARCL1, SPDYC, SPEG, SPOCK1, SPON1, SRCIN1, SRPX, SRPX2, SSBP2, SSC5D, SSPN, SSTR1, ST6GALNAC5, STARD9, STEAP4, STMN2, STON1, STUM, SULF1, SUSD5, SVEP1, SVIL, SYDE1, SYNC, SYNDIG1, SYNE1, SYNGR4, SYNM, SYNPO, SYNPO2, SYPL2, SYT11, TAC1, TACR2, TAGLN, TCEAL2, TCEAL7, TCF21, TCF4, TEK, TENM4, TENT5B, TERT, TGFB1I1, TGFB2, TGFB3, TGFBI, TGFBR3, THBS1, THBS2, THBS4, THSD7A, THY1, TICRR, TIMP2, TIMP3, TIPE3, TLR7, TLX1, TMEM100, TMEM119, TMEM130, TMEM200B, TMEM252, TMEM255A, TMEM35A, TMEM47, TMEM52, TMEM74B, TMOD1, TMTC1, TNC, TNFSF12, TNN, TNS1, TNS2, TNXB, TOP2A, TPM1, TPM2, TRIM40, TRIP13, TROAP, TRPC1, TSC22D3, TSHZ3, TSPAN11, TSPAN18, TSPAN2, TSPAN9, TTC28, TTK, TTLL7, TUB, TUBA1A, TUBB6, TWIST2, TYRP1, UBE2T, UNC93A, VASN, VAT1L, VCAN, VCX, VGLL3, VIP, VSTM2L, VSTM4, WFDC1, WNT2B, WNT9A, WSCD2, WWTR1, YBX2, ZBTB16, ZBTB20, ZBTB47, ZCCHC24, ZDHHC11, ZEB1, ZEB2, ZFHX4, ZFPM2, ZIC5, ZNF385B, ZNF423, ZNF521, ZNF695, ZNF853, ZSCAN18

Column: Table_1.xlsx-Supplementary_Table_6-Supplemetary_Table_6_Univariate_Cox-regression_analysis
Caption: “sva” package using “Combat” function. General characteristics of the two cohorts are outlined in **Supplementary Table 1**  Click here for additional data file
Genes (123): ABCA8, ABCC9, ADAMTS1, AKAP12, AKT3, AMIGO2, ANTXR1, APOD, ARMCX1, ASPN, AXL, BEX4, BGN, BICC1, CAV1, CC2D2A, CD109, CD36, CDH11, CDO1, CGB5, CLIP4, CMTM3, CNTN1, CNTN4, COL3A1, COLEC12, CPE, CST2, CST6, CTSK, CYP1B1, CYTL1, DCLK1, DCN, DLC1, DYNC1I1, E2F2, ECM2, EDNRA, EFEMP1, EFNA3, ERG, FAP, FBN1, FBXL7, FCN1, FHL5, FIBIN, FLRT2, FNDC1, FRMD6, FSTL1, GGT5, GHR, GLT8D2, GPX3, GRP, HEYL, HTRA3, IGFBP7, JAM3, KCNJ8, LAMA2, LAMA4, LRCH2, LRRC32, LUM, MCC, MEOX2, MID2, MMRN1, MMRN2, MYB, NNMT, NOX4, NPR1, NPR3, OLFML1, OLFML2B, P4HA3, PAPPA, PDE1A, PDE1B, PDGFRA, PDGFRB, PDGFRL, PER1, PHLDB2, PHYHIP, PLCL1, PLXDC2, PRICKLE1, PRKD1, PRSS23, PYGO1, RASSF8, RBMS3, RECK, RGS4, RGS7BP, RNF217, SELP, SERPINE1, SERPINF1, SNAI2, SNCG, SORCS2, SOX14, SPARC, SRPX2, STEAP4, SVEP1, TCEAL7, THBS1, THSD7A, THY1, TIMP2, TIPE3, TMTC1, VCAN, VGLL3, ZNF521

Column: Table_1.xlsx-Supplementary_Table_8-Supplementary_Table_8_Differentiallly_expressed_genes_between_NRGPI-high_and_NRGPI-low_risk_groups_in_TCGA_cohort
Caption: “sva” package using “Combat” function. General characteristics of the two cohorts are outlined in **Supplementary Table 1**  Click here for additional data file
Genes (118): A2M, ABI3BP, ACTA2, ACTG2, AEBP1, ANGPTL2, AOC3, APOD, BARX1, C1R, C1S, C7, CALD1, CAV1, CCDC80, CCL19, CCL21, CHRDL2, CILP, CLIP3, CNN1, COL10A1, COL14A1, COL6A2, COL8A1, CPE, CPXM2, CRISPLD2, CRYAB, CYBRD1, CYP1B1, DACT3, DCN, DDR2, DES, DPT, DPYSL3, EFEMP1, EMILIN1, FBLN1, FBLN2, FERMT2, FHL1, FLNA, FLNC, FNDC1, FOSB, FRZB, FSTL1, GAS1, GPX3, GREM1, HEYL, HSPB6, HSPB7, HSPB8, IGFBP4, IGFBP6, IGFBP7, ISLR, JAM3, KCNMA1, KCNMB1, LMOD1, LRRC32, LUM, MFAP4, MFAP5, MGP, MRGPRF, MSRB3, MYH11, MYL9, MYLK, NDN, OGN, PDLIM3, PGM5, PI16, PLN, PODN, PPP1R14A, PRELP, PTGDS, PTGIS, RBPMS2, RERG, RGMA, RSPO3, SCRG1, SERPINE1, SERPINF1, SFRP1, SFRP2, SFRP4, SLIT2, SMOC2, SOD3, SORBS1, SPARCL1, SPOCK1, SPON1, SRPX, SULF1, SVEP1, SYNPO2, TAGLN, TCEAL2, THBS1, THBS2, THBS4, TIMP2, TIMP3, TMEM119, TMEM47, TNC, TNS1, TPM2

Column: Table_1.xlsx-Supplementary_Table_9-Supplementary_Table_9_miRNA_targets_correlated_with_risk_genes
Caption: “sva” package using “Combat” function. General characteristics of the two cohorts are outlined in **Supplementary Table 1**  Click here for additional data file
Genes (10): APOD, CNTN1, CYTL1, E2F2, EFNA3, FCN1, GPX3, GRP, PLCL1, SERPINE1

Column: Table_1.xlsx-Supplementary_Table_12-Unnamed_1
Caption: “sva” package using “Combat” function. General characteristics of the two cohorts are outlined in **Supplementary Table 1**  Click here for additional data file
Genes (9): APOD, CNTN1, CYTL1, E2F2, EFNA3, FCN1, GPX3, PLCL1, SERPINE1
